Paper: PMC8956597
Source: Rummagene, which extracts columns of genes from supplementary tables. Genes are given as human symbols even where the study used another organism, and not in the table's order.

Column: 41598_2022_8430_MOESM10_ESM.xlsx-Table_S9-Kinase_Gene
Caption: kinases that were activated in pre-treatment HER2-positive and HER2-negative gastric cancer (Fig. 7a,b, Table **S9**)  Supplementary Table S9
Genes (100): UHMK1 CHEK1 CDK3 MET PLK3 RPS6KA1 MTOR GTF2F1 PRKG2 DYRK2 RAF1 PRKCD RET EPHA2 MAP2K1 PTK6 HIPK2 CHUK STK39 CDK1 PRKCA ABL1 RPS6KA3 CAMK2A MST1R CLK1 PRKD1 PRKCQ PDPK1 PLK1 PRKCE MAPK7 PRKG1 ULK1 MELK MAP3K7 ERBB2 GSK3B PRKACA PDK1 MAPK6 SGK1 MAPK3 PKMYT1 RPS6KB2 GRK6 PRKCI ARAF ROCK1 OXSR1 SGK3 CHEK2 TRPM7 MARK2 PRKAA2 PRKCB PRKCZ DYRK1A MAPK10 CDK2 ATM CDK16 CAMK2B AURKA GSK3A AKT1 AKT2 AURKB STK3 CDK4 EGFR MAP3K8 LIMK1 SMG1 ATR MAPK14 MAPK11 PRKDC CDC7 RPS6KB1 BRAF CSNK1A1 MAPK1 LIMK2 MAPK8 PRKCG MAPKAPK2 CDK6 MKNK1 SRC PRKAA1 CSNK2A1 PDK2 PAK1 MAPK13 CDK7 CDK9 PAK2 CDK5 MAPK9

Column: 41598_2022_8430_MOESM7_ESM.xlsx-Compared_data-Gene_names; 41598_2022_8430_MOESM4_ESM.xlsx-Table_S3-Gene_names; 41598_2022_8430_MOESM6_ESM.xlsx-Compared_data-Gene_names
Caption: the post-treatment HER2-positive T group versus the pre-treatment HER2-positive T group (Fig. 4, Table **S6**)  Supplementary Table S6
Genes (2078): ZNF696 SORT1 PTPN14 OSBPL10 PHF6 ZBTB21 GOLGA5 LENG8 TNRC6A EMD ZNF692 RFC1 ADD1 NAA10 KIAA0753 SRSF5 PDE8A NUP58 GATAD2B RBM39 TC2N CTNNBL1 ROBO1 CETN2 EDAR MRPS17 FASTKD4 VCL RAI1 PNKP RYBP POLR3E ABCC1 DNAJC19 KAT6A YBX1 TNIP1 ERC1 NAT10 PTPRU MAVS SETX NUP153 STAMBPL1 MINDY2 BRD4 RBMX2 RAB25 BICDL2 TAOK2 PLEKHA5 GTF3C4 ARFGAP2 PTBP3 PRKAR1A NUP155 ARVCF MAGI1 EAF1 NUSAP1 MORC2 CCAR2 PAM PTPN12 SLC30A1 KANK2 EDC3 SPRY4 TLE3 NSD3 PKP1 GATA4 BRD3 PABPN1 SERINC1 CDYL RCC1 SNAPIN EPS15 RRAGC MTA1 MBOAT2 IRF2BP1 RAD23B SLC7A5 EPS8 NSUN2 UBR5 PDS5B BCLAF3 APC HNRNPC SAMD1 EPB41L4A DDX54 PKP3 MDN1 PKM MTCL1 RBL2 LRBA FYB1 SLC26A6 ARGLU1 SRGAP1 SLC12A2 ZFHX3 PER2 BRD2 NCOR1 EI24 JPH1 USO1 TAF3 MEPCE TFE3 SMARCAD1 ZNF316 L3MBTL3 PRPF3 UPF2 SAP30BP PROM2 FOXK2 PACSIN3 DAB2IP HLA-A THUMPD1 SORBS3 RPS6 RBM33 NOP2 UPF1 CAP1 MYOF RBM47 AXIN2 CRYBG3 PPP1R9A DHX8 AKAP8 SLIRP MST1R SIPA1L3 TOM1L1 ZNF22 CDS2 HAUS6 TJP2 PGM1 ZC3H15 MFF FTH1 BAZ2B ECEL1 L3MBTL2 CCNK EIF4G2 TACC2 BCL7C SRSF1 PHF12 VRK3 UBA52 MARCKSL1 PSMD2 SRFBP1 MECOM CPSF6 KNL1 SQSTM1 DNMT1 CBLL1 GPN1 PDHA1 CACTIN USP42 ARFGEF2 CTDSPL JADE1 HERC2 LZTS2 DYRK1B ARPC5 PRR11 ELF1 SSH1 PNN SLC39A6 STARD3NL TMEM115 MGMT FNBP4 KMT2B TSPYL2 MARK2 FAM120A RFX7 CRB3 EIF4ENIF1 NF2 PAK2 SCAF11 TMEM45B ANP32B CCDC120 DOCK2 EGFR PARVB ASPM MYSM1 STK11IP SNRPD2 NUCLEOLIN TYK2 LEMD2 TRAPPC14 SHROOM3 TGOLN2 RRP36 LARP1B BEGAIN DDX20 ZNF787 RAMAC C9orf78 SRSF3 SON COL17A1 PRKCA IL13RA1 APIP TBC1D10B RIPOR1 USP16 BNIP2 MSL3 MYC ZMYM4 EPS8L2 SFSWAP TCF20 RAB8A MTMR10 CDKN1B APLP2 SIK3 EEF2K PRKDC CASP8AP2 HSPH1 IBTK EXPH5 BLTP2 PHLDB2 PTDSS1 FBXO6 CBX8 HDGF CENPB CDC42EP4 TASOR2 MUS81 STX19 TRIP10 SUV39H1 MCM3AP CDK7 REST ATP7A IGF2R ATG9A DENND4A AKAP13 LPCAT2 STIM1 ARHGEF5 CLDN4 ATP11A TERF2 NEO1 PNMA5 YEATS2 MTUS1 MYH9 ACLY ATP1A1 PINX1 WBP11 HSPA8 GJB1 RNF20 TTC7A BCOR BCL9L TICRR KIF13B NHSL1 ZFC3H1 ECPAS DGCR8 SLC30A6 ERCC5 EPS8L3 GORASP2 SELENOS ARK2N PPP1R35 AFAP1 NOL12 ZYX MACO1 CLTA MAST2 ATXN7L1 ELF4 ZFP91 ACAP2 PDLIM1 C1orf52 TRIM56 PAK4 TMX2 PRPSAP2 XRCC6 ADCY6 PCBP1 LEO1 CPSF4 DHX57 CCNL2 ZC3HAV1 GPRC5C IL17RA SRSF8 HSF1 PHF2 DAXX ATN1 SAFB2 GAPDH PSPC1 MEF2A ILF3 BRAP NELFE TRAF4 RECQL4 HSPE1 EPHA1 DBNL NEK7 CWC27 PRKAR2A PPP1R10 GIGYF2 IL16 PROSER2 NUFIP2 BEND3 TJAP1 EML4 UFD1 BORCS6 CAV2 ARHGAP39 GIPC1 MYBBP1A SRSF10 SMN1 KRI1 CEP55 SSB PHC1 RMP64 ARHGAP32 ZKSCAN8 TOX4 NOM1 MED1 ATAD2B THRAP3 MSH6 PPP1CB CHAMP1 AFF4 HLA-B CLEC16A ZNF48 PCDH1 NAF1 SACK1F UBAP2L STX17 CPNE3 CCNL1 ISL2 TCOF1 ZNF516 FRS2 REXO1 NOP14 TRA2A MAP4K4 CXorf38 SPAG9 LAS1L TMPO SP100 SET PITPNM3 ZC3H8 AMOTL1 CLINT1 GPR39 SIPA1L1 LIG1 AHNAK NCAPG ITPKA HACD3 CENPC SLC35G2 ISCU PHRF1 H1-3 ACBD4 SBF1 ARID5B NR2C2 TEX2 RPL34 KIF4A MAP2K2 NFKB2 MTFR2 AAGAB PPHLN1 ZBED6 NCK2 CD2BP2 FANCD2 PPFIBP1 SEMA4B MAP3K1 APOO SETD5 SCRIB EFR3A DSG2 MKI67 CCDC137 RNPC3 WDR43 SPECC1 ZDHHC20 BICD2 PHF20 SYNPO2 IQSEC1 UFL1 TNRC6B CCAR1 ADD3 WAC EPHA2 PHLDB1 ZNF579 TEAD3 EPB41 HSPD1 MINK1 MCPH1 KHDRBS1 ATP2B4 MECP2 PBRM1 TANC1 NUP88 RANBP2 RRAS2 RTN3 BCKDHA PARP1 RSL1D1 ICAM1 ZCCHC7 INCENP KGD4 FNDC3B PDCD4 RNF139 CTR9 DBF4 BCL2L13 ELOA PHF8 FGD5 RICTOR ADCY3 PCBP2 ACTL6A LSR RBMS2 SEC16A ZBTB38 CHGA FNDC3A CLNS1A KIF21A WDR70 ZNF335 PLPP6 YLPM1 TPR SFPQ BET1 IGF2BP3 MET PI4K2A RAB11A THOC2 DNAJC9 INTS13 AFF1 BIN2 LRRC1 SMPD4 PLCD3 CTNNAL1 HNRNPL SRSF11 NAV2 SNW1 ELAVL1 CHLSN USP6NL SLC39A10 RHBDF1 IGF2BP2 PKP4 PFKP HDAC4 TMCO1 TOR1AIP1 LIN54 PLEKHG6 AFDN ABLIM3 SMARCA4 NEDD4L CUL3 SAMHD1 MYO1C PHF3 ABCC3 EPB41L2 FRMD3 MELK CRACD KCTD1 FRK NINL SRRT BRWD1 ATXN2L NKTR PJA1 SNRNP70 DOCK6 SPICE1 PALM RAB34 NGDN UTP20 INF2 PDZD8 XRN2 CLMN JOSD1 SRSF9 CLDN3 FGD4 SNX11 FNBP1L TOP2B BMS1 BAZ1A SCAF4 SEC63 ZRSR2 KLF4 ASH1L STIM2 BRMS1 CLK2 EZH2 ESS2 GLUD2 MCAM NUCKS1 CHAF1A CARMIL1 FKBP15 OBI1 PPP1R14A TOMM70 SCAND3 RBM34 SPCS1 CAMSAP3 RPL12 MIS18BP1 PSIP1 STIP1 RBBP8 TERF1 SMPD3 CHD7 FAM234A FBXL20 PCNX3 ERCC6L KDM5B API5 MYO18A PHB2 SACK1H ECT2 PKN2 FLNA RECQL5 RPL13 SLC1A5 MACROH2A1 ARID3A SIRT6 NIBAN2 ADAR SH3PXD2A PPIG NDE1 SRSF4 BLTP1 MAP7 MYLK STK10 SMARCA2 BACC1 ESCO2 SYNE2 ZC3H11A SH3BP4 CLIP2 PBDC1 MBD2 FHOD1 DHX29 OSBPL5 WASHC2A EZHIP GTF3C2 PPP2R5D CENPA MCM2 MFSD6 H2BC14 TMF1 SCD FOXQ1 TFAP4 ARHGEF11 ZNF638 STXBP3 VCAN PTPN1 DBN1 CCZ1 RNF169 EEF2 TNIK CEP43 CEP164 LATS1 PCNT RPL19 HDLBP ZMYND11 ATP2B1 ESF1 RBM5 SLK CD2AP RBM10 WDR26 ERRFI1 CHD4 GFPT1 ZMYND8 LRCH3 RNPEP SLC4A1AP HMGN3 CLK3 ARHGEF40 CDK1 CCDC61 LMO7 CYBA H4C1 RPLP2 CTNNB1 MTX3 HSP90AB1 MYEF2 GTF2I SPIN1 MTDH ZFR PRCC ORC1 TIAM1 AKAP8L RPRD1B ZNF318 KAT14 MRGBP PFKFB2 MYO9A ARHGEF7 KIF23 LMOD1 SSR3 LMTK2 UTP3 VAPB PLEC EP400 ITPR3 TRIM3 LIMA1 JUN DDA1 HP1BP3 ZCCHC8 LIG3 USP39 HLA-C NSD2 ATL3 MEF2C TBC1D30 NSMCE4A RPP38 UNC13B ZNF512B MARVELD2 ELK3 TP53I11 IFI16 QSER1 ZBTB34 NBN DCP1B OSBPL3 ZBTB44 LRRFIP2 SRPK2 IRF2BPL PHF10 PGRMC1 RPRD2 GATA6 OCLN ANXA2 TNS2 BRD7 STAM CD47 EPB41L1 LIMCH1 SRSF6 IL1RAP PHF20L1 WDR4 ANKIB1 TAF12 STMN1 CD44 FUBP3 LNPK SPATS2L MYH14 SPEN ITPRIPL2 IWS1 ATXN7L3 SNIP1 KIAA1217 RAVER1 RAPH1 AFTPH PRKCI TTF1 SEC61B CLDN18 TRIM33 HARS2 MAF1 HECTD1 MCRS1 LRRC8A CDH1 NCOR2 ZFYVE19 EHBP1L1 PHACTR4 DOT1L SUPT16H SRSF7 TJP3 ZDHHC5 DFFA PEX1 JUNB UTP14A UHRF2 LDLR NBEAL1 TASOR PITPNM1 DCP1A CASZ1 GORASP1 RPSA PLEKHO2 RPS27 LBR AAK1 OSBP NSD1 HOMEZ IRS2 PPP1R18 ZNF106 SLC29A2 RAPGEF6 LARP1 PNPLA2 BPTF ERBIN PEAK1 TRIM24 YAP1 STX7 DEK MACF1 PGM2L1 FMNL2 CHEK2 GNL2 MCM3 COIL FNBP1 CDCA5 DOCK9 SMARCC1 SMC3 PIK3C2B RNF6 HELZ2 AKAP1 WDR44 SMARCA1 NOC2L HMG20A PAICS SEC62 RAD18 TOP1 SMARCD2 H1-10 TBC1D15 MFAP1 HIRIP3 FAM91A1 CERS2 POLR2A CWF19L2 ZSCAN5A TMEM51 RAB1A MAP7D1 DNMT3A ANKRD17 PTPN11 SPARCL1 EIF5B PIGR DBP GRAMD2B WRN ANKRD12 ARID4B ATP11C SMARCC2 ACTN4 TRPS1 SACK1G SIPA1 RPS4X FOXK1 CDC42EP1 RAB22A SUPT6H TERF2IP CAV1 KLF5 RBM26 OCIAD1 PRPF40A N4BP1 GPRIN1 SH3KBP1 MAP4K5 SLC4A7 RBM12 CCDC86 HDAC7 BARX1 TFDP2 ARHGAP23 STRN LPAR1 OSTF1 NOC3L DLG5 TMCC3 BOD1L1 TOB2 FARP2 PEX19 ZDHHC18 NFATC2 SEC22B ZNF644 EIF3D SAFB SLMAP RPL21 SLC2A3 PIK3C2A SDC1 PRRC2A BAD ABCF1 DPYSL3 PUM2 PPP1R3D EPPK1 PRKCD FOXC2 SLC2A1 BTRC BAIAP2 MLLT1 CAMKK2 EPRS1 DDX10 CDCA2 TFEB SURF6 USP8 CAMK2G CLASRP SYCP2 NOB1 KNG1 RCOR1 FTSJ3 TOPORS CTTN EIF4G1 RPS26 USP36 PCYT1A ATP2A2 CBX3 SCYL2 CHD8 TTC14 EIF3H NUMA1 STOML2 SPRED2 SUN2 HNRNPD CWC25 CNKSR1 YIPF1 WDR75 NCBP3 COPB2 TMEM238 RTN4 ZC3H13 FYN ZNF385A ESYT2 UTP18 PRDM2 NRDC PTK2 SRPK1 CREB1 CHERP DYNC1LI1 CAAP1 ZNF532 RUSF1 IKZF2 MBOAT7 TFPT BABAM1 ATF7 ZMYM3 EIF3F COG5 TMEM201 SETD1A RRP1B TSLIG2 HYCC2 RBM15 PAXBP1 DLGAP4 ABR STAU2 RERE RASAL3 MMP21 MUC1 PALB2 ZNF552 HADHA MAK16 TNFRSF21 ZNF148 WIZ NFIC KLC1 BACH1 CPSF7 LAD1 SPTBN1 RPTOR TAP1 H1-2 PNPLA6 TXLNA SDE2 AJUBA SUZ12 PWP1 NAB2 TMEM44 PKMYT1 KIF1C ITPRID2 MPP7 NUP107 REPS1 CEP152 OFD1 MAP1S NUP205 PRPF6 DEAF1 MPHOSPH8 BYSL ACBD5 SYNPO EPN1 TTC7B LAMTOR1 MEF2D TSC2 MIA3 WDR77 SPTY2D1 RPL18A SGTA FXR1 SPINDOC EIF2B5 BET1L VDAC1 DENND4C NOL6 CDK17 PSEN1 SCFD1 DDX21 KRT18 ZNF217 ELL KDM2A RAD23A ACTG1 SPTAN1 PPP1R12A SORBS1 ADAM10 PRRC2B JCAD ZNF622 PAGR1 EMSY TRPM7 PPA2 RBBP8NL RSBN1 FZD6 PHC3 ANKLE2 HIRA ZBTB3 SP140L GSE1 H2AX CHCHD3 CHD9 WDR3 MLF2 TTC33 ATRIP POU2F1 JAG1 ARL6IP4 GLYR1 IGF2BP1 ZC3HC1 FASN DSP POLD3 CHD1 DENR RAI14 SCAP CFL1 GLE1 BCKDK PPL NUP210 PBXIP1 UNC93B1 HNRNPDL EXOSC9 RALBP1 ENSA PYCR2 RFFL LRP1 PTTG2 TRAM1 ZNF609 TGIF1 FOSL2 MED13 OSBPL8 SLCO4A1 STX4 C6orf132 NHERF1 ARHGEF12 SYNRG RSRC2 TNRC18 MICALL2 THOC5 POLR1G KANSL3 RETREG3 HCFC1 SLC35F2 PRR12 MCM9 HIVEP1 COX4I1 CLN6 GPRC5A TP53BP2 ZNF768 CCDC71 PATJ JMJD1C RAB10 EEF1B2 BRCA1 FAT1 ORAI1 ARAF CARHSP1 ITGB4 CEBPZ STK25 CDH3 RBM7 EXOC1 AUP1 TMEM87A SUPV3L1 ANKRD54 SGO1 ALPG EVPL DDX24 ESYT1 FMNL1 HNRNPK ZNRF2 TFAP2D KDM5C BAG6 ZZZ3 PCM1 MARCKS ANK3 HPS5 ARHGEF16 CCDC9 NFRKB KLC2 DTD1 ARHGAP11A SEC31A MISP3 OSTM1 STX12 SLC20A2 CHD3 TENM3 LGALS1 NHSL3 DNAJC21 SPAG1 MYBL2 KIF18B KTN1 KMT2C DHX9 BNIPL POP1 C2CD2 BASP1 CTPS1 CEP72 XRCC1 AP3B1 UBN2 EIF3G EHBP1 SLC43A2 RBM17 POLR3C DENND4B H1-5 CWC22 SOX15 ARL6IP6 FIP1L1 SREK1 TOR1AIP2 ATP13A3 VPS13D ERICH1 ATAD5 SLC12A7 KIF18A ATAD2 SLC35B2 ANKZF1 HUWE1 ELF2 ZC3H4 SLC12A4 KIDINS220 MED26 EPHB4 LARP4 HRH1 PRRC2C BICRA IRF2BP2 LRRC47 DDX41 SRPRB GZF1 CIC TBC1D10A TRIM25 GRK6 DNAJB2 KANSL1 HELZ LYSMD2 ANKHD1 CDCA8 CTNND1 LUC7L3 LMNB2 TJP1 HSPB1 DENND2B COBLL1 PDAP1 SF3B2 ADNP FARP1 TNS3 AHNAK2 CCSAP RUNX1 SAAL1 PLEKHA7 SRC ZC3H18 EHMT2 SLU7 LRCH1 MIGA2 DSC2 MCMBP SGPP1 AKAP17A RBM14 BAG2 NDUFV3 HEBP2 ING5 ABLIM1 PWWP2A RNPS1 CRYBG1 MAP1B GRHL3 SCEL INTS3 RTKN VANGL1 NOLC1 ALG5 LMNB1 HNRNPU LZTS3 SENP1 STUB1 SCAMP3 CEP170 HNRNPUL2 LSM12 SMTN CSTF3 KAT8 EIF4B CUL4B YRDC MTSS2 SELENON REXO4 GLI4 ESRP2 RSF1 SAP130 RBBP5 AHCTF1 RRBP1 HMGA1 MTCL2 NOPCHAP1 PIEZO1 SUPT20H FOXA1 SLC4A2 KIAA1671 HNRNPH1 MAP7D2 ARID4A ZNF408 PRDM1 NRBP1 CGN CCDC43 EIF2S2 NONO ARHGEF17 PPP1R9B DHCR7 PALS1 ANKRD11 NSMCE3 CEPT1 STRN4 POLR1F CHAF1B PPP1R7 SP110 ARID2 SCML2 PLEKHA4 RBM6 ZNF740 CCP110 RRP12 HJURP C19orf47 SHANK2 NIPBL TCEA3 TAOK3 TLN1 PABIR1 TUBA1B PCF11 IRS1 RBM12B ARHGEF18 PAK1IP1 IER3 CXXC1 FYTTD1 TFIP11 DNAJC2 TP53BP1 PUM1 CDK10 ZBTB33 OTUD4 RACGAP1 DDB2 PYGO2 AGFG1 RAB11FIP1 ZNF800 NDC1 HNRNPA2B1 CRACDL UBTF PTPN3 CENPF DNAJA1 GBF1 USP24 RPS8 EDC4 EPS15L1 LLGL2 ATF3 BAZ1B AKT1S1 BCL11B LSM11 MARVELD3 WDR46 PRPF38B DMAP1 XPC HECTD4 SH3GL1 SYAP1 ADARB1 CDK11B TPI1 GRHL2 PALLD BRCA2 RRP15 ZNF185 DMXL1 CIZ1 GSK3B ZNF687 NUP50 CDK12 LYN MTMR3 TNK1 SYTL1 WRAP53 REEP4 DIP2B AIFM1 LSM14A DENND1A DNAJC5 CIRSR TMEM63B ARFGAP1 TPX2 DNM1L CLASP1 PATL1 CDCA3 HASPIN UNC45A CCDC9B USP1 TMEM154 NUP98 SACK1E BAHD1 NKAP LUZP1 FLNB NMT2 C2CD5 SLC16A1 PCYT1B LYAR RETREG2 MRPL1 GATAD2A TPPP DLG1 BCL11A HNRNPA3 LARP7 CXADR ZBTB7C YTHDC1 APTX RB1 BUD13 ZBTB7A KLF3 TOP2A TBC1D5 PHACTR2 SLC38A1 PTDSS2 TMX1 KDM1A SLC20A1 CEP128 MON1B ZNF280C PARD6B TMCC1 AATF SDAD1 DPF2 PAK1 TMEM237 EBAG9 NASP NUMB INTS1 TMEM245 SRSF2 WWP2 MIER1 SKP1 TFAP2C BLZF1 PDE3B INTS12 ABI2 MATR3 FOSL1 RPP30 HTATSF1 SIN3A MLLT6 RNF168 COASY SRCAP ASH2L STAU1 SENP3 CLASP2 METTL3 RPS3 NDRG1 CAMK2D ABI1 PABPC1 INTS10 STXBP5 SLX9 INPP5F ATXN2 MBP TNFRSF18 SH3BP1 MED14 SNTB2 KLF13 ERCC6 PHIP SNAP23 CTDSPL2 CUX1 SETD2 ADAM17 PRPF31 CDK11A SLC4A4 PGRMC2 RBM27 PPP1R13B NPDC1 ZNRF1 ARID1A TRIP12 MIDEAS NHS GRK2 SHB DMTN KDM4B SHTN1 TAF15 GTF2F2 RAB7A EPHB3 PLK1 AAAS ETV6 ARHGAP27 NFIA ZNF639 RPS6KB2 RPUSD2 TOR4A FAM193A BARD1 PKP2 CCDC14 WTAP SVIL INO80B MPRIP ITSN2 GPA33 NOP56 TRMT10A CLCN2 PRKAA1 SERBP1 NOL8 LRWD1 UBAC1 ENO1 NELFA CDC6 POF1B PTPRA RPS6KA4 PUS1 DPYSL2 CUL4A CCM2 UHRF1 LMNA GPATCH8 ADAM9 PARD3 AEBP2 TRPT1 RAD9A EFHD2 BRMS1L BAG3 HS1BP3 AP1S1 HMGN1 SNTB1 SF3A1 TGM1 HMGA2 MTFR1L PALM2AKAP2 POLR1A SRCIN1 POM121C ZRANB2 BAZ2A DOCK7 DOCK8 UBR4 CLN3 HBA1 AKAP11 CEP57 HNRNPA1 TMEM40 TLN2 USP10 RBM15B WAPL TRIP11 PSMD1 DNAJC17 USP20 KLC3 MED13L UBE2J1 PRP4K CD99 FAM117B ADGRL2 SLC9A1 PPARG PEX10 PARN WDR33 BRD1 SASH1 CAVIN1 RBM25 KAT7 RAB6A TEX10 NCAPD2 FAM171A1 PEA15 PLEKHN1 CHD2 PRPF38A REV3L PRKRA RHBDF2 DTX2 CEP131 SHC1 PABIR2 AHDC1 NFIL3 CDC40 HDAC1 NDRG2 FAM76B NUP93 HSPA1B H3C15 CHMP7 NIFK SMARCA5 SRRM1 DAGLA SPIRE1 GRAMD1A CASC3 HNRNPM SYTL4 ERBB2 CNOT12 PTPN2 G3BP1 MSL1 PDS5A RBMX TP53 ZNF629 MED24 ATRX SART1 RBM23 TMX4 CTNNA1 NMD3 GPATCH4 BCL3 GTF2F1 PML EIF3A CLCC1 PALM3 RBM8A SLC25A5 MLLT10 NOP58 GNAS ARHGEF26 ANAPC5 ARHGAP21 MICALL1 U2SURP EIF2B4 AMFR MME SMC5 PDZD2 CDK13 ALG3 BBX SYMPK ARHGAP12 VDAC2 MAP3K20 JPT1 EPS8L1 ZNHIT6 AGPS CLSPN VIRMA EEF1D LEMD3 COBL TLE4 SLC7A11 DEPDC1 CSTF2 ORC2 TUBB SACK1B KRTCAP2 ATF7IP RBBP6 NPM1 ARRB1 NFIX HABP4 PGM3 ALKBH5 PITPNM2 KDM2B PLEKHA6 SCAF8 MCRIP1 GTF3C3 RPL4 PPP1R37 MYH11 PLCB3 CADPS EIF3J KHSRP ZC3H14 FBXO28 C1orf116 NUP214 BSG BRPF1 REEP3 SENP2 SRRM2 DNTTIP2 STRIP1 STT3B AGAP1 MPZL1 USF1 NCAPD3 PHF14 FXR2 SNRNP200 NCOA5 KPNA1 NTHL1 SRP72 CSNK1A1 TPRN NPAT CAD ZKSCAN1 PLEKHA2 GTF3C1 GPALPP1 MARF1 SORBS2 ERBB3 TRA2B HSP90AA1 MTFR1 RREB1 SF3B1 TFDP1 TNFRSF19 RALY DDX23 TET2 NECTIN1 TNS1 SPECC1L KNOP1 UTP11 SPRED1 MYO9B MGA PDLIM2 MAP4 ZNF652 KLHL22 SYNJ1 PIGB MAP3K11 NCF4 TRERF1 LASP1 NCOA2 CBX6 BCL9 H1-4 CSNK1G3 SUDS3 MARK3 TMEM63A ABCC4 PELP1 MAPK1 SCAF1 SLTM THOC1 KMT2A SUGP2 NCKIPSD RPL27 GALNT7 ZNF608 IL10RB BAIAP2L1 SLC44A2 RRP1 MBD1 TMBIM1 TRIM29 PURB RING1 GTPBP4 KDM5A CPEB4 PARP14 RELCH CCDC6 PSMA3 MIEF1 TRAFD1 KAZN PNISR C2CD2L C1orf35 BOP1 CD276 POGZ ZNF592 FBRS RALGAPA1 SHMT2 EEPD1 TRIM28 MBD3 ANLN ZC3H3 GNG12 PPP1R13L MPZL2 PPAN ARHGAP29 SIRT1 MIOS TRAM2 UPK3BL1 FCHO2 SUPT5H TNFAIP3 ZNF574 CSNK1E DDX55 POM121 HERPUD2 BRD8 RMDN3 NECTIN4 CGAS WRNIP1 WDR55 NCAPH ESRP1 WDR74 PEX14 NUP35 RAB11FIP5 CENPI BCLAF1 DKC1 NUP188 CANX DDX1 SLCO2B1 GRAMD1B MPHOSPH10 FLVCR1 USP32 KPNA4 UIMC1 SYVN1 GOLGA4 MDC1 CLDN2 DIDO1 ALDOA TOM1 RAB27A C1orf226 DNAJB6 SYTL2 CCNY NFE2L2 PRDM10 EFNB1 MISP CNOT2 LARP4B XPO4 MED12 CLIP1 HIC2 GRHL1 SF1 HDGFL2 PI4KB CDC23 MXRA7 PRAG1 MVB12A TAF6 DTX3L DDX51 RPS3A KMT2D ENAH TUBB4B DNMT3B RBMXL1 EIF4G3 GAS2L3 MICAL3 NCOA3 GCFC2 ARHGAP1 EIF3C TAF4B ZNF462 ATXN7L2 PIAS1 MAP2 ACIN1 CTTNBP2NL AKAP12 RPL23A OSBPL11 CDC5L ICE1 TCEA1 ASXL2 NCBP1 PLEKHG3 DCAF5 NSRP1 PLA2G4A JUP STRN3 APPL1 EMC4 FOXC1 DHX16 RAB12 F11R ILF2 CLOCK ARHGEF2 DDX17 DDX3X HMGXB4 ZMYM2 RIF1 RRP8

Column: 41598_2022_8430_MOESM9_ESM.xlsx-Table_S8-Kinase_Gene
Caption: to identify active kinases after drug therapy in a personalized manner (Fig. 6, Table **S8**)  Supplementary Table S8
Genes (104): AKT1 CDK1 MAPK8 CHEK2 MET MAP3K8 CSNK1A1 PTK6 PRKCI MAPK9 PRKACA CDK6 DYRK2 ULK1 MAPK7 MAPK10 MKNK1 PRKCQ RPS6KB2 EPHA2 GSK3A CDK16 MAPK11 PRKAA1 STK3 CDK5 PRKCA RPS6KB1 PDK2 CAMK2B PRKCB ATR CDK3 SRC MAPK15 PDK1 PKMYT1 GSK3B AURKB PRKCZ STK11 GTF2F1 MTOR CDC7 CLK1 MAPK13 HIPK2 SMG1 ERBB2 CDK2 PRKCD BRAF ARAF VRK1 MAPK1 MAPK3 STK39 RPS6KA3 CAMK2A MAP3K7 CDK7 PRKD1 MELK LIMK1 SGK3 GRK6 ROCK1 PRKCE LIMK2 MAPK6 PLK3 AURKA PRKDC MARK2 PLK1 PAK1 RET MST1R MAPKAPK2 CDK4 ATM UHMK1 CHUK PRKG1 PRKAA2 PRKG2 PRKCG TRPM7 PDPK1 SGK1 RPS6KA1 MAP2K1 MAPK14 CSNK2A1 CDK9 PAK2 RAF1 DYRK1A EGFR CHEK1 AKT2 ABL1 PBK OXSR1

Column: 41598_2022_8430_MOESM11_ESM.xlsx-Table_S10-Kinase_Gene
Caption: that were activated in pre-treatment HER2-positive and HER2-negative gastric cancer (Fig. 7a,b, Table S9, **S10**)  Supplementary Table S10
Genes (168): PAK1 UHMK1 MAPKAPK2 BUB1 EEF2K RET CSNK1D MAPK15 SGK3 CHUK NEK9 BRSK1 MAPK8 WEE1 SRC PRKCQ PDK3 STK38 CSNK2A2 ALK ARAF VRK1 STK11 WNK3 PRKCG PRKACA CSNK2A1 PRKD2 AKT3 MAPK6 CAMK2B STK39 DYRK1B PRKCZ PIM1 CSNK1A1 PRKDC NUAK1 MAP2K4 PRKCD ATR CSNK2B PLK3 AURKB CHEK2 AKT1 MAPK3 PDK4 CDK6 PRKCA RPS6KB2 MAP2K6 MAPK1 MAPK10 MAPK13 PDK1 PKMYT1 CDK1 BRAF CLK2 LIMK1 CDK14 TAF1 MARK2 CAMKK2 PDPK1 PDGFRA PRKD1 SGK1 NEK2 SRMS STK25 ATM CHEK1 RPS6KB1 MAPK11 RAF1 MAP4K5 EPHA2 SIK1 OXSR1 AKT2 NLK DYRK2 TRPM7 MAP3K6 MARK3 CDK16 CDK9 LMTK2 PAK4 MAPK14 BMX PRKAA1 IKBKB PRKCE LCK GRK6 PIM3 ABL1 GSK3A RPS6KA1 MELK ROCK1 LATS1 ULK1 PBK CAMK2A WNK1 MST1R STK3 CDK4 CDK7 PRKAA2 PRKG1 HCK ERBB2 JAK2 MAP2K3 MKNK2 MAP3K2 PTK6 MAP3K7 MTOR FYN TLK1 BRSK2 SMG1 PAK2 DYRK3 PRKCH MKNK1 RPS6KA5 MAPK9 RPS6KA3 CDK20 AURKA HIPK2 MAP3K10 TESK1 MET MAP3K8 CDK5 MAPK7 TTK CDK3 GRK4 MAP3K11 CAMK4 CAMKK1 GTF2F1 MAP2K1 MAP3K5 CDK2 TBK1 CLK1 EGFR PRKCB PRKCI CDC7 SRPK1 PLK1 PDK2 LIMK2 PRKG2 PDGFRB GSK3B DYRK1A
